Paper: PMC2880965 (part 2 of 2)
Source: Rummagene, which extracts columns of genes from supplementary tables. Genes are given as human symbols even where the study used another organism, and not in the table's order.

Column: 1741-7007-8-66-S1.xls-hsCancerFinalGeneTablePhylostra-Entrez_Gatekeepers
Genes (892): ABCB1, ABCC4, ABI2, ABL1, ABL2, ABTB1, ACACA, ACTA2, ACTB, ADAMTS18, ADPRH, AFF3, AIP, AKAP12, AKAP13, AKR1B1, AKR1B10, AKT1, AKT2, AKT3, ALOX15, ALPL, ALYREF, AMH, ANKS1B, ANP32A, ANP32B, ANP32D, ANXA1, ANXA2, APAF1, APC, AR, ARAF, ARF1, ARHGEF5, ARL11, ATF1, ATM, ATR, AURKB, AXIN1, AXL, BACH2, BAD, BAG1, BAK1, BANP, BAP1, BARD1, BAX, BBC3, BCAS1, BCL11A, BCL2, BCL2L11, BCL3, BCL6, BCR, BECN1, BHLHE40, BICRA, BIN1, BIRC5, BLCAP, BLOC1S2, BMP2, BMPR1A, BMPR1B, BNIP3, BRAF, BRCA1, BRCA2, BRF1, BRI3BP, BTG2, BTG3, BTRC, C3, C5, CA12, CA9, CAMTA1, CAPG, CARD11, CARS1, CASP8, CAV1, CAV2, CAVIN3, CBFA2T3, CBL, CBLB, CBLC, CCDC6, CCN2, CCN6, CCNA2, CCNC, CCND1, CCND2, CCND3, CCNG1, CD58, CD59, CD81, CDC14A, CDC14B, CDC25A, CDC42, CDC5L, CDCA4, CDH1, CDH11, CDH13, CDH19, CDH20, CDH4, CDK6, CDKN1A, CDKN1B, CDKN1C, CDKN2A, CDKN2C, CDX1, CDX2, CEACAM1, CEBPA, CEBPB, CEBPD, CEP43, CFL1, CHD1L, CHD5, CHEK2, CHFR, CKAP4, CKS1B, CLCA2, CLDN2, CLDN23, CLSPN, CLU, CNOT7, COP1, COPS2, COQ8A, CPSF3, CREBL2, CREG1, CRIPTO, CRK, CRKL, CRTC1, CSF1R, CST6, CTDSPL, CTNNB1, CTNND1, CTTN, CUL2, CUL7, CXCL1, CXCL2, CXCL3, CXCL8, CXCR2, CXCR4, CYB561D2, CYBA, CYGB, CYLD, CYP24A1, CYP27B1, DAB2IP, DACH1, DAPK1, DAXX, DCC, DCD, DDB2, DDIT3, DDX3X, DDX6, DEK, DENR, DHX34, DHX9, DIRAS1, DIRAS3, DKK1, DKK3, DLC1, DLEC1, DLX5, DMTF1, DNAJA3, DNAJB4, DNAJC11, DNMT1, DNMT3B, DOK1, DPP4, DRC4, DUSP6, E2F1, E2F2, E2F3, E2F4, E2F5, E2F6, EAF2, ECT2, EDN3, EEF1A1, EEF1A2, EEF1E1, EFNA1, EFNA5, EGFR, EGLN1, EGR1, EHF, EIF2AK2, EIPR1, ELK1, ELK4, ELOA, ELOB, ELOC, EMSY, ENC1, ENTPD5, EPAS1, EPB41, EPB41L3, EPHA1, EPHA2, EPHB2, EPHB4, ERAS, ERBB2, ERBB3, ERBB4, ERCC6, EREG, ERG, ESPL1, ESR1, ESR2, ETS1, ETS2, ETV3, ETV4, ETV6, ETV7, EWSR1, EXT1, EXT2, EXTL3, EZH2, F3, FABP3, FADD, FAIM2, FASN, FAT2, FAT3, FAT4, FAU, FBXO31, FBXW7, FES, FEV, FGF1, FGF3, FGF4, FGF5, FGF6, FGFR1OP2, FGFR2, FGR, FH, FHIT, FLCN, FLNA, FLT1, FLT3, FOS, FOSB, FOSL1, FOSL2, FOXA1, FOXA2, FOXC1, FOXP1, FOXP3, FRAT1, FRK, FUNDC2, FUS, FYN, FYRD1, FZD9, G3BP2, GAB2, GABARAP, GADD45G, GADD45GIP1, GAK, GALR1, GAS1, GAS6, GDNF, GFI1, GHITM, GJA1, GJB2, GLI1, GLI2, GLI3, GLI4, GLIPR1, GNMT, GOLGA5, GOPC, GPC3, GPR132, GPX3, GRINA, GRP, GSDME, GSK3B, GSTP1, GTF2E1, GTPBP4, GTSE1, HACE1, HBP1, HDAC1, HDAC3, HGF, HHEX, HIC1, HIF1A, HIF1AN, HMGA2, HOXA1, HOXA5, HOXB13, HPGD, HRAS, HSF2, HSPB1, HTRA3, HUWE1, HYAL1, ID1, ID4, IDH1, IER3, IFNB1, IGF1, IGF1R, IGFBP3, IGFBP4, IGFBP5, IGFBP6, IGFBP7, IGFBPL1, IKBKE, IL17RD, IL1B, IL24, ING1, ING3, ING4, INHA, INHBA, IRAG1, IRF1, IRF3, IRF4, IRF8, ISOC2, ITGA5, ITGB1, ITPA, JADE1, JDP2, JUN, JUNB, JUND, JUP, KCNRG, KIF1B, KISS1, KIT, KL, KLF10, KLF4, KLF5, KLF6, KLHL20, KLK1, KMT2A, KNL1, KPNB1, KRAS, KRT14, LAMA5, LATS1, LATS2, LCK, LCN2, LDOC1, LETMD1, LGI1, LIMD1, LLGL1, LMO2, LMO4, LOX, LRIG3, LRP12, LRP1B, LRRC3B, LSM1, LTF, LYN, LZTS1, LZTS2, MAD1L1, MAF, MAFA, MAFB, MAFF, MAFK, MAL, MAML2, MAP1B, MAP2K2, MAP2K3, MAP3K4, MAP3K8, MAP4K1, MAPK1, MAPK14, MAPK3, MAPK8, MAPK9, MAPRE3, MAS1, MAS1L, MAX, MBD2, MCC, MCF2, MCM3, MCPH1, MDC1, MDM2, MDM4, MECOM, MEN1, MERTK, MET, MFHAS1, MITF, MLH1, MMP12, MMP2, MMP7, MN1, MOAP1, MOS, MPL, MPP3, MRAS, MRPS11, MSH2, MSMB, MST1R, MTAP, MTHFR, MTUS1, MUC20, MUC4, MXD1, MXI1, MYB, MYBL1, MYBL2, MYC, MYCL, MYCN, MYO18B, NAP1L4, NBR1, NCOA4, NDRG1, NDRG2, NEDD4, NET1, NF1, NF2, NFE2L1, NFKB1, NFKB2, NFKBIA, NFKBIE, NFYA, NGFR, NHERF1, NIT1, NIT2, NKX3-1, NME1, NMI, NOP53, NOTCH1, NOTCH4, NOX1, NOX4, NPM1, NPRL2, NR0B2, NR2F1, NR2F6, NR4A1, NR4A3, NRAS, NRP1, NTN1, NTRK1, NUDT2, NUP214, NUP88, NUP98, NUTF2, ONECUT1, OPCML, OSM, OTX2, OVCA2, P4HB, PACRG, PAEP, PAK1, PARK7, PARVG, PAWR, PAX2, PAX4, PAX6, PAX8, PCBP4, PCDH10, PCGF2, PCLAF, PDCD4, PDGFB, PDGFRL, PDLIM4, PEA15, PEG10, PEG3, PELP1, PERP, PF4, PFDN5, PFN1, PHB1, PHB2, PHLDA2, PIDD1, PIK3C3, PIK3CA, PIK3CG, PIM1, PIM2, PIM3, PINX1, PITX1, PKD1, PKN3, PLAAT4, PLAG1, PLAGL1, PLAU, PLAUR, PLCE1, PLCG2, PLIN3, PLK1, PLXNC1, PML, POU1F1, POU2F3, POU6F2, PPARA, PPARD, PPARG, PPM1A, PPM1D, PPP1R1B, PPP2R1B, PPP2R2B, PPP4C, PRDM1, PRDM2, PRDM4, PRICKLE1, PRKAR1A, PRKCD, PRKCI, PRKN, PRL, PROC, PROX1, PRX, PSMC3, PTEN, PTGES, PTGS2, PTK2, PTPN11, PTPN12, PTPRD, PTPRG, PTPRJ, PTPRK, PTPRO, PTTG1, PYHIN1, RAB8A, RACK1, RAD17, RAF1, RALA, RALB, RALGDS, RANBP10, RANBP9, RAPGEF1, RARB, RARG, RASA1, RASAL1, RASL10B, RASL11A, RASSF1, RASSF2, RASSF3, RASSF4, RASSF5, RASSF6, RB1, RB1CC1, RBAK, RBBP5, RBBP6, RBBP7, RBBP8, RBL1, RBL2, RBM14, RBM3, RBM5, RBMS1, RECK, REL, RELA, RELB, RET, RHOA, RHOB, RHOC, RINT1, RNASEL, RND3, RNF139, RNF40, RNF6, ROS1, RPL10, RPL7A, RPS29, RPS6KA6, RRAS, RRAS2, RRM1, RUNX1, RUNX3, S100A11, S100A2, S100A4, S100B, S100P, SAFB, SAFB2, SASH1, SCGB3A1, SCRIB, SDHD, SEC14L2, SEMA3B, SENP1, SEPTIN4, SEPTIN9, SERPINB2, SERPINB5, SET, SF3B4, SFN, SFRP1, SFRP2, SFRP5, SH3KBP1, SHH, SHPRH, SIAH1, SIRT1, SIRT2, SKI, SKIL, SLC39A1, SLC4A1, SLC4A1AP, SLC5A8, SLC67A1, SLIT2, SMAD2, SMAD3, SMAD4, SMAD5, SMARCA2, SMARCA4, SMARCB1, SMARCE1, SMO, SNRPE, SOCS1, SOCS3, SOD2, SOS1, SOX4, SOX7, SP1, SPAG9, SPATA4, SPI1, SPINT2, SPN, SPP1, SPRY2, SRC, SREBF1, SRPX, SSBP2, SSPN, ST13, ST7, ST7L, STAT3, STAT5A, STIM1, STK11, STK3, STK4, STMN1, SUFU, SYK, SYNPO2, SYT13, SYVN1, TACSTD2, TADA3, TARBP2, TCEAL7, TCF3, TCL1A, TES, TFAP2A, TFG, TGFB1, TGFBI, THPO, THRA, THRB, THSD1, THY1, TIGAR, TIMP3, TLR2, TMBIM4, TMEFF1, TMEFF2, TNFAIP3, TNFRSF10A, TNFRSF10B, TNFSF10, TNK2, TOB1, TOM1, TOM1L1, TOM1L2, TOPORS, TP53, TP53BP1, TP53BP2, TP53I3, TP73, TPD52, TPM1, TPM3, TPR, TRARG1, TRIB2, TRIM3, TRIM32, TRIM33, TRIM35, TRIM59, TRIM8, TRRAP, TSC1, TSC2, TSKS, TSSC4, TUSC1, TUSC2, TUSC3, TWIST1, TYMS, UBE2D1, UBE2D2, UBE2D3, UBE2I, UBE2V1, UBE3A, UBE4B, UBTF, UCHL1, UNC5A, UNC5B, UNC5C, UPP1, USP4, USP6, VAV1, VAV2, VAV3, VBP1, VEGFC, VHL, VHLL, WASL, WFDC1, WIF1, WNT1, WNT10B, WNT2, WNT3, WNT5A, WNT7A, WRN, WT1, WTAP, WWOX, XDH, XPO5, YAP1, YEATS4, YES1, YWHAB, YWHAE, YWHAG, YWHAH, YWHAQ, YWHAZ, ZBTB16, ZBTB33, ZBTB48, ZDHHC2, ZIC1, ZIK1, ZMYND10, ZNF185, ZNF224, ZNF875, ZYX

Column: 1741-7007-8-66-S1.xls-hsCancerFinalGeneTablePhylostra-Entrez_Oncogene
Genes (377): ABCC4, ABI2, ABL1, ABL2, ACTB, AFF3, AKAP13, AKR1B10, AKT1, AKT2, AKT3, ALYREF, ANKS1B, ANXA2, ARAF, ARHGEF5, ATF1, AXL, BACH2, BAD, BAG1, BAX, BBC3, BCAS1, BCL11A, BCL2, BCL2L11, BCL3, BCL6, BCR, BLOC1S2, BRAF, BRCA1, BRI3BP, C3, C5, CA9, CARD11, CASP8, CBL, CBLB, CBLC, CCDC6, CCND1, CCND2, CCND3, CDC25A, CDC42, CDC5L, CDCA4, CDKN2A, CDX1, CDX2, CEBPB, CEP43, CHD1L, CKS1B, CLSPN, CRK, CRKL, CRTC1, CSF1R, CTTN, CUL7, CXCL1, CXCL2, CXCL3, CXCL8, CXCR2, CXCR4, CYP24A1, DACH1, DAPK1, DAXX, DCD, DDB2, DDIT3, DDX6, DEK, DENR, DLX5, DNMT3B, ECT2, EDN3, EEF1A2, EFNA1, EGFR, EGR1, ELK1, ELK4, EMSY, ENTPD5, EPHA1, EPHA2, ERAS, ERBB2, ERBB3, ERBB4, EREG, ERG, ESPL1, ETS1, ETS2, ETV3, ETV4, ETV6, ETV7, EWSR1, EZH2, F3, FADD, FAIM2, FASN, FES, FEV, FGF3, FGF4, FGF5, FGF6, FGFR1OP2, FGFR2, FGR, FLT1, FOS, FOSB, FOSL1, FOSL2, FOXA1, FOXP3, FRAT1, FUNDC2, FUS, FYN, FZD9, GAB2, GAS6, GDNF, GFI1, GHITM, GLI1, GLI2, GLI3, GLI4, GOLGA5, GOPC, GPR132, GRINA, GSK3B, HGF, HHEX, HIF1A, HMGA2, HOXA1, HRAS, HSF2, HSPB1, ID1, IGFBP3, IGFBP7, IKBKE, IRF4, ITGB1, ITPA, JDP2, JUN, JUNB, JUND, JUP, KIT, KLF6, KLHL20, KLK1, KMT2A, KPNB1, KRAS, KRT14, LCK, LCN2, LETMD1, LMO2, LMO4, LSM1, LYN, MAD1L1, MAF, MAFA, MAFB, MAFF, MAFK, MAML2, MAP2K3, MAP3K8, MAPK1, MAPK3, MAPK8, MAS1, MAS1L, MAX, MCF2, MCM3, MDM2, MECOM, MERTK, MET, MFHAS1, MITF, MMP12, MMP2, MMP7, MN1, MOS, MPL, MRAS, MRPS11, MSMB, MST1R, MUC20, MUC4, MYB, MYBL1, MYBL2, MYC, MYCL, MYCN, NCOA4, NEDD4, NET1, NFE2L1, NFKB1, NFKB2, NFKBIE, NMI, NOTCH4, NPM1, NR2F1, NR2F6, NRAS, NRP1, NTRK1, NUP214, NUP88, NUTF2, OTX2, P4HB, PAK1, PARK7, PAX2, PAX4, PAX8, PDCD4, PDGFB, PEA15, PEG10, PELP1, PFDN5, PHB1, PIK3CA, PIK3CG, PIM1, PIM2, PIM3, PLAG1, PLAU, PLAUR, PLCG2, PLIN3, PML, PPARG, PPP4C, PRKAR1A, PRKCI, PTEN, PTGS2, PTK2, PTPN11, PTPN12, PTTG1, RAB8A, RACK1, RAD17, RAF1, RALA, RALB, RANBP10, RANBP9, RAPGEF1, RASSF1, RASSF3, RB1, RBM3, RBMS1, RECK, REL, RELA, RELB, RET, RHOA, RHOB, RHOC, RND3, ROS1, RPL7A, RRAS, RRAS2, RUNX1, S100P, SERPINB2, SET, SFRP2, SH3KBP1, SKI, SKIL, SLC4A1AP, SMAD4, SMARCB1, SMO, SNRPE, SOS1, SOX4, SP1, SPAG9, SPATA4, SPI1, SPP1, SRC, SREBF1, SSPN, STAT3, STK11, TACSTD2, TCL1A, TFAP2A, TFG, TGFB1, THPO, THRA, THRB, TIMP3, TMBIM4, TNK2, TOB1, TOM1, TOM1L1, TOM1L2, TP53, TP73, TPD52, TPM3, TPR, TRIB2, TRIM32, TRIM33, TSC2, TSKS, TWIST1, TYMS, UBE2V1, UBE3A, UBTF, USP4, USP6, VAV1, VAV2, VAV3, VEGFC, WNT1, WNT10B, WNT2, WNT3, WNT5A, WNT7A, XPO5, YAP1, YES1, ZBTB48, ZIK1, ZNF875

Column: 1741-7007-8-66-S1.xls-hsCancerFinalGeneTablePhylostra-Entrez_TumorSuppresor
Genes (596): ABCB1, ABL1, ABTB1, ACACA, ACTA2, ADAMTS18, ADPRH, AIP, AKAP12, AKR1B1, AKR1B10, AKT1, ALOX15, ALPL, AMH, ANP32A, ANP32B, ANP32D, ANXA1, APAF1, APC, AR, ARF1, ARL11, ATM, ATR, AURKB, AXIN1, BAK1, BANP, BAP1, BARD1, BAX, BCL2, BCR, BECN1, BHLHE40, BICRA, BIN1, BIRC5, BLCAP, BMP2, BMPR1A, BMPR1B, BNIP3, BRCA1, BRCA2, BRF1, BTG2, BTG3, BTRC, CA12, CA9, CAMTA1, CAPG, CARS1, CASP8, CAV1, CAV2, CAVIN3, CBFA2T3, CCN2, CCN6, CCNA2, CCNC, CCND1, CCND2, CCND3, CCNG1, CD58, CD59, CD81, CDC14A, CDC14B, CDH1, CDH11, CDH13, CDH19, CDH20, CDH4, CDK6, CDKN1A, CDKN1B, CDKN1C, CDKN2A, CDKN2C, CEACAM1, CEBPA, CEBPD, CFL1, CHD5, CHEK2, CHFR, CKAP4, CKS1B, CLCA2, CLDN2, CLDN23, CLSPN, CLU, CNOT7, COP1, COPS2, COQ8A, CPSF3, CREBL2, CREG1, CRIPTO, CST6, CTDSPL, CTNNB1, CTNND1, CUL2, CYB561D2, CYBA, CYGB, CYLD, CYP27B1, DAB2IP, DAPK1, DCC, DDX3X, DHX34, DHX9, DIRAS1, DIRAS3, DKK1, DKK3, DLC1, DLEC1, DMTF1, DNAJA3, DNAJB4, DNAJC11, DNMT1, DNMT3B, DOK1, DPP4, DRC4, DUSP6, E2F1, E2F2, E2F3, E2F4, E2F5, E2F6, EAF2, EEF1A1, EEF1E1, EFNA5, EGFR, EGLN1, EGR1, EHF, EIF2AK2, EIPR1, ELOA, ELOB, ELOC, ENC1, EPAS1, EPB41, EPB41L3, EPHB2, EPHB4, ERBB2, ERCC6, ESR1, ESR2, ETS2, EXT1, EXT2, EXTL3, EZH2, FABP3, FAT2, FAT3, FAT4, FAU, FBXO31, FBXW7, FGF1, FH, FHIT, FLCN, FLNA, FLT3, FOXA2, FOXC1, FOXP1, FRK, FYRD1, G3BP2, GABARAP, GADD45G, GADD45GIP1, GAK, GALR1, GAS1, GJA1, GJB2, GLIPR1, GNMT, GPC3, GPX3, GRP, GSDME, GSK3B, GSTP1, GTF2E1, GTPBP4, GTSE1, HACE1, HBP1, HDAC1, HDAC3, HIC1, HIF1A, HIF1AN, HOXA5, HOXB13, HPGD, HTRA3, HUWE1, HYAL1, ID4, IDH1, IER3, IFNB1, IGF1, IGF1R, IGFBP3, IGFBP4, IGFBP5, IGFBP6, IGFBP7, IGFBPL1, IL17RD, IL1B, IL24, ING1, ING3, ING4, INHA, INHBA, IRAG1, IRF1, IRF3, IRF8, ISOC2, ITGA5, ITGB1, JADE1, JDP2, JUP, KCNRG, KIF1B, KISS1, KL, KLF10, KLF4, KLF5, KLF6, KMT2A, KNL1, KRAS, LAMA5, LATS1, LATS2, LDOC1, LETMD1, LGI1, LIMD1, LLGL1, LOX, LRIG3, LRP12, LRP1B, LRRC3B, LTF, LYN, LZTS1, LZTS2, MAD1L1, MAL, MAP1B, MAP2K2, MAP3K4, MAP4K1, MAPK1, MAPK14, MAPK3, MAPK9, MAPRE3, MBD2, MCC, MCPH1, MDC1, MDM2, MDM4, MEN1, MET, MLH1, MN1, MOAP1, MPP3, MSH2, MSMB, MTAP, MTHFR, MTUS1, MXD1, MXI1, MYC, MYO18B, NAP1L4, NBR1, NDRG1, NDRG2, NF1, NF2, NFKB1, NFKBIA, NFYA, NGFR, NHERF1, NIT1, NIT2, NKX3-1, NME1, NOP53, NOTCH1, NOX1, NOX4, NPM1, NPRL2, NR0B2, NR4A1, NR4A3, NRP1, NTN1, NUDT2, NUP98, ONECUT1, OPCML, OSM, OVCA2, PACRG, PAEP, PARVG, PAWR, PAX4, PAX6, PCBP4, PCDH10, PCGF2, PCLAF, PDCD4, PDGFRL, PDLIM4, PEG3, PERP, PF4, PFN1, PHB1, PHB2, PHLDA2, PIDD1, PIK3C3, PINX1, PITX1, PKD1, PKN3, PLAAT4, PLAGL1, PLCE1, PLK1, PLXNC1, PML, POU1F1, POU2F3, POU6F2, PPARA, PPARD, PPM1A, PPM1D, PPP1R1B, PPP2R1B, PPP2R2B, PRDM1, PRDM2, PRDM4, PRICKLE1, PRKAR1A, PRKCD, PRKN, PRL, PROC, PROX1, PRX, PSMC3, PTEN, PTGES, PTGS2, PTPRD, PTPRG, PTPRJ, PTPRK, PTPRO, PYHIN1, RAF1, RALA, RALGDS, RARB, RARG, RASA1, RASAL1, RASL10B, RASL11A, RASSF1, RASSF2, RASSF4, RASSF5, RASSF6, RB1, RB1CC1, RBAK, RBBP5, RBBP6, RBBP7, RBBP8, RBL1, RBL2, RBM14, RBM5, RELA, RET, RHOA, RHOB, RINT1, RNASEL, RND3, RNF139, RNF40, RNF6, RPL10, RPS29, RPS6KA6, RRM1, RUNX1, RUNX3, S100A11, S100A2, S100A4, S100B, SAFB, SAFB2, SASH1, SCGB3A1, SCRIB, SDHD, SEC14L2, SEMA3B, SENP1, SEPTIN4, SEPTIN9, SERPINB2, SERPINB5, SET, SF3B4, SFN, SFRP1, SFRP5, SHH, SHPRH, SIAH1, SIRT1, SIRT2, SKI, SLC39A1, SLC4A1, SLC5A8, SLC67A1, SLIT2, SMAD2, SMAD3, SMAD4, SMAD5, SMARCA2, SMARCA4, SMARCB1, SMARCE1, SOCS1, SOCS3, SOD2, SOX4, SOX7, SP1, SPINT2, SPN, SPRY2, SRC, SRPX, SSBP2, ST13, ST7, ST7L, STAT3, STAT5A, STIM1, STK11, STK3, STK4, STMN1, SUFU, SYK, SYNPO2, SYT13, SYVN1, TADA3, TARBP2, TCEAL7, TCF3, TES, TFAP2A, TGFB1, TGFBI, THSD1, THY1, TIGAR, TIMP3, TLR2, TMEFF1, TMEFF2, TNFAIP3, TNFRSF10A, TNFRSF10B, TNFSF10, TNK2, TOPORS, TP53, TP53BP1, TP53BP2, TP53I3, TP73, TPM1, TRARG1, TRIM3, TRIM35, TRIM59, TRIM8, TRRAP, TSC1, TSC2, TSSC4, TUSC1, TUSC2, TUSC3, UBE2D1, UBE2D2, UBE2D3, UBE2I, UBE4B, UCHL1, UNC5A, UNC5B, UNC5C, UPP1, VBP1, VHL, VHLL, WASL, WFDC1, WIF1, WNT5A, WRN, WT1, WTAP, WWOX, XDH, YAP1, YEATS4, YWHAB, YWHAE, YWHAG, YWHAH, YWHAQ, YWHAZ, ZBTB16, ZBTB33, ZDHHC2, ZIC1, ZMYND10, ZNF185, ZNF224, ZYX

Column: 1741-7007-8-66-S1.xls-hsCancerFinalGeneTablePhylostra-Entrez_Gatekeepers_intersectionSanger_Cosmic
Genes (551): ABL1, ABL2, ACTB, ADAMTS18, AFF3, AKAP12, AKAP13, AKT1, AKT2, AKT3, ALOX15, AMH, ANP32B, ANP32D, ANXA1, ANXA2, APAF1, APC, AR, ARAF, ARF1, ARHGEF5, ATF1, ATM, ATR, AURKB, AXIN1, AXL, BACH2, BAD, BAG1, BAK1, BANP, BARD1, BAX, BBC3, BCAS1, BCL11A, BCL2, BCL2L11, BCL3, BCL6, BCR, BECN1, BIN1, BIRC5, BMP2, BMPR1A, BMPR1B, BNIP3, BRAF, BRCA1, BRCA2, BTG2, BTG3, BTRC, CAPG, CARD11, CARS1, CASP8, CBFA2T3, CBL, CBLB, CBLC, CCDC6, CCNA2, CCNC, CCND1, CCND2, CCND3, CCNG1, CD81, CDC14A, CDC14B, CDC25A, CDC42, CDC5L, CDH1, CDH11, CDK6, CDKN1A, CDKN1B, CDKN1C, CDKN2A, CDKN2C, CDX2, CEBPA, CEBPB, CEP43, CHD1L, CHD5, CHEK2, CHFR, CKS1B, CLDN2, CLSPN, CLU, COP1, COPS2, COQ8A, CREG1, CRK, CRKL, CRTC1, CSF1R, CTNNB1, CTNND1, CTTN, CUL2, CUL7, CXCL1, CXCR2, CXCR4, CYLD, CYP24A1, DAPK1, DAXX, DDB2, DDIT3, DDX3X, DDX6, DEK, DHX34, DIRAS1, DIRAS3, DKK1, DKK3, DLC1, DNAJA3, DNAJB4, DNAJC11, DNMT1, DNMT3B, DOK1, DRC4, DUSP6, E2F1, E2F2, E2F3, E2F4, E2F5, E2F6, ECT2, EEF1A1, EEF1E1, EGFR, EGLN1, EGR1, EHF, EIF2AK2, ELK1, ELK4, EMSY, ENC1, EPAS1, EPHA1, EPHA2, EPHB2, EPHB4, ERAS, ERBB2, ERBB3, ERBB4, ERCC6, ERG, ESPL1, ESR1, ESR2, ETS1, ETS2, ETV3, ETV4, ETV6, ETV7, EWSR1, EXT1, EZH2, FADD, FAIM2, FBXO31, FBXW7, FES, FEV, FGF3, FGF4, FGF6, FGFR2, FGR, FH, FLCN, FLNA, FLT1, FLT3, FOS, FOSB, FOXA1, FOXA2, FOXC1, FOXP1, FOXP3, FRAT1, FRK, FUNDC2, FUS, FYN, FZD9, GAB2, GAK, GAS1, GAS6, GLI1, GLI3, GOLGA5, GOPC, GPC3, GSK3B, GTSE1, HACE1, HDAC1, HDAC3, HHEX, HIF1A, HIF1AN, HMGA2, HRAS, HSPB1, HUWE1, ID1, ID4, IDH1, IGF1R, IKBKE, IRF1, IRF4, ITGA5, ITGB1, JDP2, JUN, JUNB, JUND, JUP, KIT, KLF10, KLF4, KLHL20, KLK1, KMT2A, KNL1, KPNB1, KRAS, LATS1, LATS2, LCK, LDOC1, LLGL1, LMO2, LMO4, LOX, LRIG3, LYN, MAD1L1, MAF, MAFB, MAFF, MAFK, MAML2, MAP2K2, MAP2K3, MAP3K4, MAP3K8, MAP4K1, MAPK1, MAPK14, MAPK3, MAPK8, MAPK9, MAX, MBD2, MCF2, MCM3, MCPH1, MDC1, MDM2, MDM4, MECOM, MEN1, MERTK, MET, MLH1, MMP12, MMP2, MMP7, MOS, MPL, MRAS, MSH2, MST1R, MTAP, MXD1, MXI1, MYB, MYBL1, MYBL2, MYC, MYCL, MYCN, NBR1, NCOA4, NDRG1, NEDD4, NET1, NF1, NF2, NFKB1, NFKBIA, NFYA, NME1, NOTCH1, NOTCH4, NOX1, NPM1, NR0B2, NR2F1, NR2F6, NR4A1, NR4A3, NRAS, NTRK1, NUP214, NUP88, NUP98, OTX2, PAK1, PARK7, PAX4, PAX6, PAX8, PCBP4, PCGF2, PDCD4, PDGFB, PEA15, PFDN5, PIDD1, PIK3C3, PIK3CA, PIK3CG, PIM1, PIM2, PIM3, PINX1, PITX1, PKN3, PLAAT4, PLAG1, PLCE1, PLCG2, PLK1, PML, POU1F1, PPARA, PPARD, PPARG, PPM1A, PPM1D, PPP1R1B, PPP2R1B, PPP2R2B, PPP4C, PRDM1, PRKAR1A, PRKCD, PRKCI, PROX1, PTEN, PTGES, PTGS2, PTK2, PTPN11, PTPN12, PTPRD, PTPRG, PTPRJ, PTPRK, PTPRO, PTTG1, RAB8A, RACK1, RAD17, RAF1, RALA, RALB, RALGDS, RANBP10, RANBP9, RAPGEF1, RARB, RARG, RASA1, RASAL1, RASL10B, RASSF1, RASSF2, RASSF3, RASSF4, RASSF5, RASSF6, RB1, RBAK, RBBP5, RBBP6, RBBP7, RBBP8, RBL1, RBL2, RBM3, REL, RELA, RELB, RET, RHOA, RHOB, RHOC, RNASEL, RND3, RNF139, RNF40, RNF6, ROS1, RPL10, RPS6KA6, RRAS, RRAS2, RRM1, RUNX1, RUNX3, S100A2, SAFB, SCRIB, SDHD, SEMA3B, SENP1, SEPTIN9, SERPINB2, SERPINB5, SET, SFN, SFRP1, SFRP2, SFRP5, SH3KBP1, SIAH1, SIRT1, SIRT2, SKI, SKIL, SMAD2, SMAD3, SMAD4, SMARCA2, SMARCA4, SMARCB1, SMARCE1, SMO, SOCS1, SOCS3, SOS1, SOX4, SP1, SPAG9, SPI1, SPP1, SPRY2, SRC, SRPX, ST13, STAT3, STAT5A, STK11, STK3, STK4, SUFU, SYK, TADA3, TARBP2, TCEAL7, TCF3, TCL1A, TFG, THRA, THRB, TIGAR, TIMP3, TNFAIP3, TNFRSF10A, TNFRSF10B, TNFSF10, TNK2, TOB1, TOPORS, TP53, TP53BP1, TP53BP2, TP53I3, TP73, TPM3, TPR, TRIB2, TRIM3, TRIM32, TRIM33, TRIM35, TRIM59, TRIM8, TRRAP, TSC1, TSC2, TWIST1, TYMS, UBE2D1, UBE2D2, UBE2D3, UBE2I, UBE2V1, UBE3A, UBE4B, UNC5B, USP4, USP6, VAV1, VAV2, VAV3, VBP1, VHL, WIF1, WNT1, WNT10B, WRN, WT1, XPO5, YAP1, YEATS4, YES1, YWHAB, YWHAE, YWHAH, YWHAQ, YWHAZ, ZBTB16, ZBTB33, ZNF185

Column: 1741-7007-8-66-S1.xls-hsCancerFinalGeneTablePhylostra-Entrez_Caretakers_intersection_Sanger_Cosmic
Genes (149): ABL1, AKT1, ALOX5, APC, APEX1, AR, ATM, ATR, AURKB, AXIN2, BAX, BCL10, BCL2, BCR, BIRC2, BLM, BRAF, BRCA1, BRCA2, BUB1, BUB1B, CASP1, CASP5, CCNB1, CCND1, CCNE1, CDC25A, CDC25B, CDK4, CDKN1A, CDKN1B, CDKN2A, CDT1, CDX2, CHEK1, CHEK2, CHFR, CHUK, CTNNB1, DCLRE1A, DDB1, DDX11, DERL1, DHFR, DMPK, DNMT1, DNMT3B, DPYD, E2F1, EGFR, EPHB2, ERBB2, ESR1, FANCA, FANCB, FANCC, FANCD2, FANCE, FANCF, FANCG, FANCL, FASLG, FBXW7, FEN1, FLCN, FLT3, FMR1, FXN, H2AX, HDAC6, HRAS, ID1, IL7, JUP, KRAS, MAD2L1, MALT1, MAPK14, MAPKAPK2, MBD4, MDM2, MEN1, MET, MGMT, MLH1, MLH3, MMP1, MMP11, MMP14, MMP9, MRE11, MSH2, MSH3, MSH6, MUS81, MUTYH, MYBL2, MYC, MYH11, NCOR2, NIPBL, NME1, NPM1, NUCLEOLIN, P2RX7, PARK7, PAXIP1, PCK1, PMS2, POLB, POLG, POLK, POT1, PRKCZ, PRKDC, PTEN, PTGS2, PTTG1, RAD17, RAD50, RAD51, RAD9A, RB1, RECQL, REST, RNF20, RPA1, RPRM, RUNX3, SMARCB1, STAG3, TERT, TGFBR2, TNF, TOP3A, TOP3B, TP53, TP53BP1, TRIM36, TWIST1, TYMS, USP7, VAC14, WRN, XRCC1, XRCC2, XRCC3, XRCC5, YY1

Column: 1741-7007-8-66-S1.xls-hsCancerFinalGeneTablePhylostra-Entrez_Oncogene_intersection_Sanger_Cosmic
Genes (277): ABL1, ABL2, ACTB, AFF3, AKAP13, AKT1, AKT2, AKT3, ANXA2, ARAF, ARHGEF5, ATF1, AXL, BACH2, BAD, BAG1, BAX, BBC3, BCAS1, BCL11A, BCL2, BCL2L11, BCL3, BCL6, BCR, BRAF, BRCA1, CARD11, CASP8, CBL, CBLB, CBLC, CCDC6, CCND1, CCND2, CCND3, CDC25A, CDC42, CDC5L, CDKN2A, CDX2, CEBPB, CEP43, CHD1L, CKS1B, CLSPN, CRK, CRKL, CRTC1, CSF1R, CTTN, CUL7, CXCL1, CXCR2, CXCR4, CYP24A1, DAPK1, DAXX, DDB2, DDIT3, DDX6, DEK, DNMT3B, ECT2, EGFR, EGR1, ELK1, ELK4, EMSY, EPHA1, EPHA2, ERAS, ERBB2, ERBB3, ERBB4, ERG, ESPL1, ETS1, ETS2, ETV3, ETV4, ETV6, ETV7, EWSR1, EZH2, FADD, FAIM2, FES, FEV, FGF3, FGF4, FGF6, FGFR2, FGR, FLT1, FOS, FOSB, FOXA1, FOXP3, FRAT1, FUNDC2, FUS, FYN, FZD9, GAB2, GAS6, GLI1, GLI3, GOLGA5, GOPC, GSK3B, HHEX, HIF1A, HMGA2, HRAS, HSPB1, ID1, IKBKE, IRF4, ITGB1, JDP2, JUN, JUNB, JUND, JUP, KIT, KLHL20, KLK1, KMT2A, KPNB1, KRAS, LCK, LMO2, LMO4, LYN, MAD1L1, MAF, MAFB, MAFF, MAFK, MAML2, MAP2K3, MAP3K8, MAPK1, MAPK3, MAPK8, MAX, MCF2, MCM3, MDM2, MECOM, MERTK, MET, MMP12, MMP2, MMP7, MOS, MPL, MRAS, MST1R, MYB, MYBL1, MYBL2, MYC, MYCL, MYCN, NCOA4, NEDD4, NET1, NFKB1, NOTCH4, NPM1, NR2F1, NR2F6, NRAS, NTRK1, NUP214, NUP88, OTX2, PAK1, PARK7, PAX4, PAX8, PDCD4, PDGFB, PEA15, PFDN5, PIK3CA, PIK3CG, PIM1, PIM2, PIM3, PLAG1, PLCG2, PML, PPARG, PPP4C, PRKAR1A, PRKCI, PTEN, PTGS2, PTK2, PTPN11, PTPN12, PTTG1, RAB8A, RACK1, RAD17, RAF1, RALA, RALB, RANBP10, RANBP9, RAPGEF1, RASSF1, RASSF3, RB1, RBM3, REL, RELA, RELB, RET, RHOA, RHOB, RHOC, RND3, ROS1, RRAS, RRAS2, RUNX1, SERPINB2, SET, SFRP2, SH3KBP1, SKI, SKIL, SMAD4, SMARCB1, SMO, SOS1, SOX4, SP1, SPAG9, SPI1, SPP1, SRC, STAT3, STK11, TCL1A, TFG, THRA, THRB, TIMP3, TNK2, TOB1, TP53, TP73, TPM3, TPR, TRIB2, TRIM32, TRIM33, TSC2, TWIST1, TYMS, UBE2V1, UBE3A, USP4, USP6, VAV1, VAV2, VAV3, WNT1, WNT10B, XPO5, YAP1, YES1

Column: 1741-7007-8-66-S1.xls-hsCancerFinalGeneTablePhylostra-Entrez_TumorSuppresor_intersection_Sanger_Cosmic
Genes (342): ABL1, ADAMTS18, AKAP12, AKT1, ALOX15, AMH, ANP32B, ANP32D, ANXA1, APAF1, APC, AR, ARF1, ATM, ATR, AURKB, AXIN1, BAK1, BANP, BARD1, BAX, BCL2, BCR, BECN1, BIN1, BIRC5, BMP2, BMPR1A, BMPR1B, BNIP3, BRCA1, BRCA2, BTG2, BTG3, BTRC, CAPG, CARS1, CASP8, CBFA2T3, CCNA2, CCNC, CCND1, CCND2, CCND3, CCNG1, CD81, CDC14A, CDC14B, CDH1, CDH11, CDK6, CDKN1A, CDKN1B, CDKN1C, CDKN2A, CDKN2C, CEBPA, CHD5, CHEK2, CHFR, CKS1B, CLDN2, CLSPN, CLU, COP1, COPS2, COQ8A, CREG1, CTNNB1, CTNND1, CUL2, CYLD, DAPK1, DDX3X, DHX34, DIRAS1, DIRAS3, DKK1, DKK3, DLC1, DNAJA3, DNAJB4, DNAJC11, DNMT1, DNMT3B, DOK1, DRC4, DUSP6, E2F1, E2F2, E2F3, E2F4, E2F5, E2F6, EEF1A1, EEF1E1, EGFR, EGLN1, EGR1, EHF, EIF2AK2, ENC1, EPAS1, EPHB2, EPHB4, ERBB2, ERCC6, ESR1, ESR2, ETS2, EXT1, EZH2, FBXO31, FBXW7, FH, FLCN, FLNA, FLT3, FOXA2, FOXC1, FOXP1, FRK, GAK, GAS1, GPC3, GSK3B, GTSE1, HACE1, HDAC1, HDAC3, HIF1A, HIF1AN, HUWE1, ID4, IDH1, IGF1R, IRF1, ITGA5, ITGB1, JDP2, JUP, KLF10, KLF4, KMT2A, KNL1, KRAS, LATS1, LATS2, LDOC1, LLGL1, LOX, LRIG3, LYN, MAD1L1, MAP2K2, MAP3K4, MAP4K1, MAPK1, MAPK14, MAPK3, MAPK9, MBD2, MCPH1, MDC1, MDM2, MDM4, MEN1, MET, MLH1, MSH2, MTAP, MXD1, MXI1, MYC, NBR1, NDRG1, NF1, NF2, NFKB1, NFKBIA, NFYA, NME1, NOTCH1, NOX1, NPM1, NR0B2, NR4A1, NR4A3, NUP98, PAX4, PAX6, PCBP4, PCGF2, PDCD4, PIDD1, PIK3C3, PINX1, PITX1, PKN3, PLAAT4, PLCE1, PLK1, PML, POU1F1, PPARA, PPARD, PPM1A, PPM1D, PPP1R1B, PPP2R1B, PPP2R2B, PRDM1, PRKAR1A, PRKCD, PROX1, PTEN, PTGES, PTGS2, PTPRD, PTPRG, PTPRJ, PTPRK, PTPRO, RAF1, RALA, RALGDS, RARB, RARG, RASA1, RASAL1, RASL10B, RASSF1, RASSF2, RASSF4, RASSF5, RASSF6, RB1, RBAK, RBBP5, RBBP6, RBBP7, RBBP8, RBL1, RBL2, RELA, RET, RHOA, RHOB, RNASEL, RND3, RNF139, RNF40, RNF6, RPL10, RPS6KA6, RRM1, RUNX1, RUNX3, S100A2, SAFB, SCRIB, SDHD, SEMA3B, SENP1, SEPTIN9, SERPINB2, SERPINB5, SET, SFN, SFRP1, SFRP5, SIAH1, SIRT1, SIRT2, SKI, SMAD2, SMAD3, SMAD4, SMARCA2, SMARCA4, SMARCB1, SMARCE1, SOCS1, SOCS3, SOX4, SP1, SPRY2, SRC, SRPX, ST13, STAT3, STAT5A, STK11, STK3, STK4, SUFU, SYK, TADA3, TARBP2, TCEAL7, TCF3, TIGAR, TIMP3, TNFAIP3, TNFRSF10A, TNFRSF10B, TNFSF10, TNK2, TOPORS, TP53, TP53BP1, TP53BP2, TP53I3, TP73, TRIM3, TRIM35, TRIM59, TRIM8, TRRAP, TSC1, TSC2, UBE2D1, UBE2D2, UBE2D3, UBE2I, UBE4B, UNC5B, VBP1, VHL, WIF1, WRN, WT1, YAP1, YEATS4, YWHAB, YWHAE, YWHAH, YWHAQ, YWHAZ, ZBTB16, ZBTB33, ZNF185
